Paper: PMC11941817
Gene lists read by software from the paper's tables and supplementary files (Rummagene). Names were converted to human gene symbols, whatever the organism studied; row order is not kept.

Column: genes-16-00276.nxml-Table_A1-Abbreviations
Genes (13): MT-ND3, MT-ND4, MT-ND5, MT-ATP8, MT-CO3, MT-CYB, MT-CO1, MT-ATP6, MT-ND4L, MT-ND6, MT-ND2, MT-ND1, MT-CO2
